Paper: PMC8046804 (part 1 of 8)
Gene lists read by software from the paper's tables and supplementary files (Rummagene). Names were converted to human gene symbols, whatever the organism studied; row order is not kept.

Column: 41467_2021_22478_MOESM8_ESM.xlsx-Mutsig_HM-Supplementary_Data_5_Lists_of_significant_mutations_computed_with_MutSig_in_HM_dataset_MutSig_file
Caption: non-Hispanic ancestry. The significantly mutated cancer genes (q-value = <0.1) presented in more than **5**  Supplementary Data 5
Genes (9): CBFB, TP53, ISCA2, AKT1, MAP3K1, MRPL37, SLC16A8, PIK3CA, CDH1

Column: 41467_2021_22478_MOESM8_ESM.xlsx-MutSigCV_AA-TCGA-Supplementary_Data_5_Lists_of_significant_mutations_computed_with_MutSig_in_AA_dataset_MutSig_file
Caption: non-Hispanic ancestry. The significantly mutated cancer genes (q-value = <0.1) presented in more than **5**  Supplementary Data 5
Genes (10): POU2F2, CD200, MAP2K4, PTEN, RUNX1, GATA3, PIK3CA, HNRNPA3, CDH1, TP53

Column: 41467_2021_22478_MOESM8_ESM.xlsx-MutSigCV_Asian-TCGA-Supplementary_Data_5_Lists_of_significant_mutations_computed_with_MutSig_in_AA_dataset_MutSig_file
Caption: non-Hispanic ancestry. The significantly mutated cancer genes (q-value = <0.1) presented in more than **5**  Supplementary Data 5
Genes (5): TP53, PIK3CA, GATA3, CDH1, MUC4

Column: 41467_2021_22478_MOESM8_ESM.xlsx-MutSigCV_Caucasian-TCGA-Supplementary_Data_5_Lists_of_significant_mutations_computed_with_MutSig_in_AA_dataset_MutSig_file
Caption: non-Hispanic ancestry. The significantly mutated cancer genes (q-value = <0.1) presented in more than **5**  Supplementary Data 5
Genes (33): MUC15, IFI6, MBD6, CDH1, GATA3, CASP8, CDKN1B, MUC4, ATP23, FOXA1, MAP2K4, ACVR1B, RUNX1, NCOR1, EDARADD, PIK3R1, THNSL2, RNF146, TP53, PTEN, ARID1A, GPS2, DMD, CTCF, ZFP36L1, CBFB, PIK3CA, PIP4K2C, KDM6A, TBX3, NF1, MAP3K1, SP3

Column: 41467_2021_22478_MOESM8_ESM.xlsx-MutSigCV_Caucasian-METABRIC-Supplementary_table_5_Lists_of_significant_mutations_computed_with_MutSig_in_Caucasian_METBRIC_dataset_MutSig_file
Caption: non-Hispanic ancestry. The significantly mutated cancer genes (q-value = <0.1) presented in more than **5**  Supplementary Data 5
Genes (11): NRAS, CBFB, NRG3, AGTR2, MAP3K1, TP53, TBX3, KRAS, PTEN, PIK3CA, MAP2K4

Column: 41467_2021_22478_MOESM11_ESM.xlsx-Amp_HM-Unnamed_10
Caption: by DNA copy-number alterations at focal level were the amplifications of ERBB2 (17q17q12), WHSC1L1 (**8**)  Supplementary Data 8
Genes (198): H4C15, CELF3, MTMR11, NUDT17, CREB3L4, LCE1C, DENND4B, CIART, H2AC21, PSMD4, PEX11B, RPTN, RORC, RUMY2, LCE2D, NUP210L, PLEKHO1, HAX1, ILF2, S100A7, APH1A, ADAMTSL4, IVL, CGN, CDC42SE1, SPRR3, NPR1, CD160, S100A8, LCE3A, GPHRB, ARNT, PI4KB, BCL9, H3C13, H4C14, NOTCH2, H2BC21, H2AC20, PRUNE1, LIX1L, MRPS21, CERS2, SPRR2D, C1orf56, GJA5, LCE1B, FCGR1A, NBPF15, BOLA1, SELENBP1, MRPL9, LCE3B, SEC22B, LCE1D, SETDB1, SLC27A3, ECM1, ITGA10, ZNF687, RIIAD1, PDE4DIP, LCE2A, MLLT11, S100A13, LYSMD1, VPS45, GPHRA, NBPF11, INTS3, S100A1, VPS72, SRGAP2B, LELP1, PRKAB2, GOLPH3L, SPRR4, ACP6, SPRR1A, FLG, TPM3, SPRR2E, LCE1F, PGLYRP3, LCE5A, HRNR, PGLYRP4, H3C14, PPIAL4F, PPIAL4D, HORMAD1, GJA8, POGZ, S100A12, CRNN, SEMA6C, LTAP1, TIPE2, NBPF14, RPRD2, RBM8A, LCE1E, ANP32E, FMO5, SMCP, OTUD7B, LCE3E, SCNM1, SPRR2F, RFX5, THEM5, LCE1A, BNIPL, PRR9, CRTC2, CA14, H2AC18, CFAP141, ANKRD35, TUFT1, S100A16, H2BC18, S100A4, MCL1, ATP8B2, SPRR1B, TMOD4, S100A9, AQP10, SNX27, NBPF10, CTSK, LCE3D, LCE4A, C1orf54, SV2A, THEM4, UBAP2L, LCE2B, POLR3GL, CTSS, LCE2C, RAB13, LCE6A, GABPB2, TXNIP, JTB, S100A5, TNFAIP8L2-SCNM1, LINGO4, H2AC19, PIAS3, CHTOP, RNF115, LCE3C, PSMB4, SLC39A1, S100A14, SF3B4, KPLCE, ENSA, MINDY1, RUMY4, PPIAL4A, NBPF9, H3C15, SPRR2A, TDRKH, PRPF3, C2CD4D, TARS2, S100A10, ANKRD34A, GATAD2B, PIP5K1A, HJV, ANXA9, TCHH, PPIAL4G, SNAPIN, OAZ3, CHD1L, SPRR2G, TCHHL1, FLG2, PPIAL4E, SPRR2B, PDZK1, KPRP, S100A2, S100A7A, S100A6, POLR3C, RPS27, CRCT1, PPIAL4C, S100A11, S100A3

Column: 41467_2021_22478_MOESM11_ESM.xlsx-Amp_HM-Unnamed_12
Caption: by DNA copy-number alterations at focal level were the amplifications of ERBB2 (17q17q12), WHSC1L1 (**8**)  Supplementary Data 8
Genes (70): SPACA7, PROZ, NALCN, SOX1, DAOA, RASA3, GRTP1, GAS6, LAMP1, CHAMP1, IRS2, UBAC2, TFDP1, GPR18, ERCC5, TEX29, ING1, ARGLU1, TMTC4, POGLUT2, TM9SF2, ITGBL1, TEX30, METTL21C, RAB20, TMEM255B, SLC15A1, ARHGEF7, IPO5, NALF1, CLYBL, ZIC5, CARS2, TUBGCP3, UPF3A, ATP4B, CDC16, COL4A1, DCUN1D2, ZIC2, DOCK9, MYO16, ADPRHL1, LRTM3, FGF14, MCF2L, ANKRD10, NAXD, BIVM, PCCA, SLC9D1, GGACT, BIVM-ERCC5, F7, ATP11A, ABHD13, TPP2, STK24, COL4A2, F10, RNF113B, EFNB2, GRK1, FARP1, LIG4, SLC10A2, TNFSF13B, GPR183, PCID2, CUL4A

Column: 41467_2021_22478_MOESM11_ESM.xlsx-Amp_HM-Unnamed_13
Caption: by DNA copy-number alterations at focal level were the amplifications of ERBB2 (17q17q12), WHSC1L1 (**8**)  Supplementary Data 8
Genes (7): ACTL6A, PEX5L, MFN1, NDUFB5, USP13, MRPL47, GNB4

Column: 41467_2021_22478_MOESM11_ESM.xlsx-Amp_HM-Unnamed_14
Caption: by DNA copy-number alterations at focal level were the amplifications of ERBB2 (17q17q12), WHSC1L1 (**8**)  Supplementary Data 8
Genes (26): EGLN3, FOXA1, SNX6, AKAP6, MBIP, SPTSSA, MIPOL1, SSTR1, NPAS3, PPP2R3C, INSM2, PRORP, SLC25A21, PSMA6, NKX2-8, FAM177A1, NFKBIA, EAPP, BRMS1L, PAX9, RALGAPA1, SRP54, CLEC14A, NKX2-1, CFL2, BAZ1A

Column: 41467_2021_22478_MOESM11_ESM.xlsx-Amp_HM-Unnamed_15
Caption: by DNA copy-number alterations at focal level were the amplifications of ERBB2 (17q17q12), WHSC1L1 (**8**)  Supplementary Data 8
Genes (13): BEST3, YEATS4, NUP107, LRRC10, FRS2, RAP1B, SLC35E3, LYZ, CPSF6, MDM2, RAB3IP, CPM, CCT2

Column: 41467_2021_22478_MOESM11_ESM.xlsx-Del_HM-Unnamed_4
Caption: by DNA copy-number alterations at focal level were the amplifications of ERBB2 (17q17q12), WHSC1L1 (**8**)  Supplementary Data 8
Genes (8): FOXD4, DMRT3, WASHC1, DMRT1, ZNG1A, DOCK8, KANK1, DMRT2

Column: 41467_2021_22478_MOESM11_ESM.xlsx-Del_HM-Unnamed_6
Caption: by DNA copy-number alterations at focal level were the amplifications of ERBB2 (17q17q12), WHSC1L1 (**8**)  Supplementary Data 8
Genes (975): TBC1D10C, PRR5L, EHD1, OR8I2, MS4A4A, KRTAP5-9, CAT, ANKRD42, OR5AN1, UCP3, KBTBD3, PLAAT2, ARL14EP, NXPE1, KCNK7, ACCS, BCO2, SPINDOC, DNAJC4, PTPRCAP, WT1, LRRC10B, TCP11L1, MSANTD2, FDX1, HTR3B, CAPN1, POLD3, TRPC6, DEPDC7, EFEMP2, OR4S1, NUP160, OR5W2, TMPRSS4, DLAT, NDUFS8, CTTN, OR5B12, GAL3ST3, MS4A14, TRIM77, H2AX, PSMC3, TP53I11, SLC1A2, PRMT3, LPXN, ZNF408, VEGFB, BEST1, RNF214, UBXN1, CLDN25, PHLDB1, TAGLN, KDM2A, KLC2, OR2AT4, FCHSD2, NUDT22, TMPRSS13, UEVLD, ACP2, MRE11, DEFB108B, PRDX5, KCTD14, TRIM48, PRG3, KIAA1549L, HEPN1, DPF2, B3GAT3, CD248, ZBTB16, MYEOV, CBL, SORL1, PCSK7, SLC22A25, SPATA19, MAP3K11, IFTAP, TIMM8B, STX5, LRP4, EEF1G, RELT, PC, PTPN5, CLCF1, DPP3, LRRN4CL, PEX16, IZUMO1R, ANGPTL5, TMEM134, TREH, GRIA4, MMP13, TMEM86A, OR5AK2, CDCA5, RTN4RL2, ARAP1, CD6, SLC35C1, F2, NNMT, MPZL3, NXPE4, EXT2, KCTD21, MS4A2, HPS5, CFL1, RASGRP2, SVIP, EHBP1L1, OR9Q1, BIRC2, OR4D11, PITPNM1, SAC3D1, CCDC86, CFAP68, TRAF6, OR10V1, RPS25, ADAMTS15, CATSPER1, FAM181B, RPUSD4, NAT10, LUZP2, MS4A6A, ACY3, POU2AF2, PYGM, SMCO4, DRC12, ROBO3, ST14, KCNC1, UCP2, OR9I1, LAYN, TIGD3, DCPS, DGKZ, ZNHIT2, TMEM123, CASP1, TYR, OR4D5, IL18BP, HYOU1, CAPN5, SCGB1A1, ALKBH3, TLCD5, ZFTA, ARHGAP20, CLNS1A, C11orf91, OR8D4, OR9G4, PDGFD, OVOL1, TRIM64C, USP2, ACRV1, CREBZF, PRDM11, CKAP5, PAX6, FAM76B, KMT5B, NUMA1, GAL, KIF18A, HSPA8, OR4D6, ABCG4, OR8D1, MMP3, IGSF9B, FYRD1, OR9Q2, GRIK4, CNTN5, OR5M10, PAK1, GDPD4, OR8A1, ARFGAP2, ETS1, NPAS4, NAA40, SLC22A24, OR5B2, FOLR1, LRTOMT, SLC22A6, OR5M3, SLC22A12, STX3, RELA, PRCP, OR5M1, C11orf86, CD3E, MACROD1, SLC43A1, HOATZ, TTC17, SLC3A2, HTR3A, RPS3, LAMTOR1, OR5AP2, SLC37A2, FLRT1, MOGAT2, PANX3, OR4C15, FNBP4, KIRREL3, DNAJC24, ATP5MG, VWA5A, SLC22A11, ARHGAP32, TRMT112, TTC9C, PUS3, OR6T1, SIK2, FAM180B, NHERF4, OR8K5, CTSF, YIF1A, CPSF7, DBX1, HIPK3, SYVN1, LTBP3, OR4C16, TPH1, OR8U1, OR5D18, GRM5, MPPED2, SCYL1, TPCN2, CEP295, OR8D2, TESMIN, CLP1, MDK, GNG3, RBM7, KCNJ1, LRRC4C, C1QTNF5, PGM2L1, LRFN4, CABP4, NTM, CSKMT, IFT46, BAD, RBM4, VSTM5, DDB2, GLYATL1, CUL5, BTG4, CWF19L2, WDR74, TIMM10, ZBTB3, EMSY, CASP4, TECTA, OR4D10, GLB1L3, SYT13, HMBS, TRAPPC4, PTS, ABCC8, NDUFC2, RIN1, RNF169, ZDHHC5, CLPB, SCGB1D4, IMMP1L, POLR2G, HINFP, MRGPRD, ANKK1, ARHGEF12, AHNAK, SLC35F2, POLA2, UQCC3, ANO3, PTPRJ, MS4A5, CCDC15, DCDC1, ELP4, KRTAP5-7, SLC43A3, KCNA4, MS4A13, EML3, OR8J3, C1QTNF4, LTO1, TMEM45B, GSTP1, THY1, ZFP91, PLAAT5, TMEM151A, PHOX2A, SCGB2A1, LDHAL6A, HSD17B12, VPS11, OR5F1, CCDC83, PGA4, TOP6BL, APOC3, SF3B2, TMEM25, MTCH2, SPTBN2, INTS4, ADAMTS8, BKGD, PLET1, CST6, VSIG2, OR8K3, SIPA1, TTC12, NPAT, OR8B8, SIDT2, PATE2, HSPB2, MRGPRX2, CHKA, PACSIN3, OR4D9, ALDH3B2, SLC39A13, CDC42EP2, GLB1L2, METTL15, OR6M1, FAM89B, ARHGEF17, ANAPC15, OR10Q1, DCUN1D5, MED19, OR5T1, SLCO2B1, ATG16L2, ANO5, BBS1, OR5D13, DDB1, FDXACB1, CTNND1, KRTAP5-10, OR5B17, NUDT8, SERGEF, SLC15A3, KCNK4, SAA4, PGR, PATE3, OR5M8, FADS2, OOSP2, CEP164, ARL2, OR5T3, MS4A12, P2RY2, NELL1, UBASH3B, PTGDR2, LIN7C, RDX, CCDC88B, MAP6, DSCAML1, CDK2AP2, ALDH3B1, ARCN1, CLMP, XRRA1, PRPF19, PRRG4, FOLR3, MUC15, SAAL1, MAPK8IP1, SPDYC, LDHA, FAT3, GAB2, JAML, NCAM1, ACAT1, OR5D16, POU2AF1, NRXN2, ATL3, KCNJ5, RAB30, OR8U8, OR4C11, FIBIN, YPEL4, STT3A, AAMDC, SNX15, SRSF8, CXCR5, ZBTB44, TMX2, TBX10, SCN3B, CCND1, RAG2, KAT5, SAXO4, LRP5, CFAP300, BUD13, SCN4B, ALG9, ARHGAP42, USH1C, NXPE2, MS4A15, FAM111A, SLC17A6, PPP2R1B, OR4C3, OR8H1, PPME1, RSF1, MRPL21, CSRP3, CCDC90B, CCDC82, OR4C12, OR4B1, NKAPD1, RBM4B, USP35, GPHA2, OR8G1, NCAPD3, JRKL, ARHGAP1, SDHD, DDX10, SYT12, GLYATL2, SDHAF2, DRD2, TM7SF2, APOA4, KBTBD4, P4HA3, UBE4A, FIBP, PPP2R5B, LGR4, TMEM126B, FEN1, TSGA10IP, RTN3, CCDC87, GPR83, TCIRG1, ALKBH8, HTATIP2, MAP4K2, CD82, MED17, BSX, CHEK1, INTS5, FXYD2, CSTPP1, NFRKB, NDUFV1, FREY1, PDHX, LRRC32, ASRGL1, RAB1B, SLC25A45, RAB3IL1, FOLR2, OR5A1, SLC22A10, MARK2, COX8A, SF1, PCF11, KCNE3, RHOD, MMP20, SHANK2, NOX4, GDPD5, TAF6L, DLG2, KLHL35, PKNOX2, HNRNPUL2, CYB561A3, CARD18, TMEM126A, FANCF, MTNR1B, OR4X1, DIXDC1, CCDC73, RNF121, TMEM132A, FKBP2, CTSW, GANAB, VWCE, RCN1, TMEM135, FUT4, ACAD8, TMEM138, OPCML, MYOD1, ANKRD13D, MMP10, SLC37A4, GRK2, MSANTD4, CNTF, POU2F3, ZDHHC13, TTC36, C11orf71, OTUB1, BACE1, CEP57, OR4A16, TRIM64B, TMEM179B, ZP1, HEPACAM, EHF, PLAAT4, TRPT1, OR4C45, MYRF, RAB39A, NADSYN1, CDC42BPG, ST3GAL4, MFRP, MEN1, RPS6KB2, SPA17, MTA2, OMP, SLC6A5, MCAM, RBM14-RBM4, FSHB, C11orf24, CHRDL2, GAS2, MS4A6E, PTPMT1, AIP, ATG13, ZNRD2, OR10AG1, OR8J1, BLID, MMP1, HIKESHI, DNAJB13, SELENOH, PPP1R14B, CSTF3, MRPL49, FOXR1, CDON, CORO1B, OR4X2, ESRRA, OR10G9, POGLUT3, PPFIA1, OAF, RNASEH2C, SPTY2D1, BDNF, SYTL2, TP53AIP1, TSPAN18, VPS26B, MADD, E2F8, TBCEL, FAM111B, DDIAS, TMEM109, BCL9L, OSBP, SERPINH1, CHRM1, PLEKHB1, SYT7, CWC15, PATE1, LGALS12, AGBL2, DDI1, FGF3, FBXO3, STARD10, ACCSL, MRPL11, APOA5, KRTAP5-11, PATL1, MRGPRX4, MYO7A, ALG8, COA4, CHRM4, UPK2, PANX1, API5, OR8K1, SPCS2, BARX2, IL10RA, OR5M11, FOLH1, SSH3, OR1S2, SAA2, CTSC, EIF3M, CADM1, HYLS1, APIP, NAALADL1, DHCR7, MRGPRF, NECTIN1, C11orf52, AASDHPPT, MS4A7, MS4A3, OR10G4, ARRB1, MUS81, HARBI1, OR8B2, HEPHL1, PLAAT3, SCN2B, ALX4, BANF1, NAALAD2, MMP12, TMEM216, PHF21A, OR8B3, SART1, OR4C46, CASP5, OR5T2, FEZ1, MPEG1, AMOTL1, TSKU, OR5I1, OR5J2, OR8B12, MS4A8, RPS6KA4, OR10W1, APLP2, PELI3, DYNC2H1, ZFPL1, PRDM10, EIF1AD, QSER1, SPI1, LIPT2, OR8H2, PIH1D2, TRIM49D2, OR4A15, LRRC55, NLRX1, SLC36A4, PRG2, GPR137, OR9G1, SNX19, OR5M9, SLC29A2, ESAM, YAP1, FGF4, SESN3, TMEM258, SCGB1D1, DRAP1, CELF1, NXF1, MYBPC3, TMPRSS5, RCOR2, TEX12, FADD, CD59, BBOX1, TRIM49, FADS3, KMT2A, CCDC85B, CD5, NEU3, MRPL48, LMO2, ZDHHC24, NR1H3, OR8B4, INCENP, BATF2, C11orf65, P2RX3, CCS, ZNF202, SRPRA, C11orf96, FADS1, LDHC, AMBRA1, OR6Q1, WNT11, SC5D, MTMR2, BRMS1, CATSPERZ, SCGB2A2, FTH1, CCDC89, FXYD6-FXYD2, RCE1, ENDOD1, ZW10, OR5B21, AQP11, TMEM223, LDLRAD3, SLC22A8, CD44, PRSS23, DTX4, OR1S1, SERPING1, MMP7, CRTAM, OR6X1, TRIM64, OR4A47, FOSL1, RAD9A, DDX25, TRIM51, ELMOD1, KCNJ11, P2RY6, NRGN, PAAF1, OR8G5, PPP1CA, OR8U3, APLNR, OR8H3, MRGPRX1, CHST1, TKFC, ABTB2, THRSP, CRYAB, UVRAG, ATG2A, CNOT12, RAB6A, GPR152, BSCL2, UBTFL1, OR5AS1, REXO2, EED, NDUFS3, SCGB1D2, MMP27, PDE2A, MMP8, VPS37C, PCNX3, BIRC3, NDUFC2-KCTD14, ACTN3, THAP12, STIP1, OR10G7, RNF26, CAPRIN1, INPPL1, IGHMBP2, CEP126, ACER3, EI24, COMMD9, PAFAH1B2, THYN1, OR10S1, TMEM225, PGA3, FAU, FRMD8, NAV2, B3GNT6, JAM3, IL18, C2CD3, UBE2L6, GLYAT, CPT1A, ZPR1, PLCB3, SMTNL1, GTF2H1, ROBO4, RAG1, OR10G8, POU2AF3, CCDC81, PIWIL4, MS4A10, OR5L2, TIRAP, PICALM, OR4C13, RAB38, DDX6, CARNS1, SIAE, DPAGT1, CHORDC1, JHY, PACS1, ANO1, CENATAC, DEUP1, OR4C6, ME3, OR5B3, C11orf87, KDM4D, FAM168A, UNC93B1, TSG101, MRPL16, CARD16, DGAT2, FGF19, TENM4, B3GAT1, CREB3L1, RBM14, SAA1, ELF5, CD3G, CCDC34, SAA2-SAA4, ANKRD49, MPZL2, KRTAP5-8, RAPSN, USP28, OR5A2, OR5D14, BTBD18, MAJIN, OR4P4, IGSF22, OR4A5, FLI1, FZD4, APOA1, FERMT3, SLC5A12, POLD4, FXYD6, ATM, NARS2, TRIM29, SNX32, TMEM218, GUCY1A2, SLC22A9, SIK3, PATE4, PPP6R3, SIRAL1, TUT1, C11orf68, CNIH2, EXPH5, ZC3H12C, FOXRED1, CASP12, TCN1, SSRP1, ROM1, CABP2, CD3D, FJX1, OR4S2, MAML2, SLN, CRY2, KDM4E, TRIM44, MRGPRX3, PAMR1, DAGLA, OR5AR1, MS4A1, TAF1D, PGA5, LARGE2, C2CD2L, GRAMD1B, OR9G9, OR5L1

Column: 41467_2021_22478_MOESM11_ESM.xlsx-Del_HM-Unnamed_9
Caption: by DNA copy-number alterations at focal level were the amplifications of ERBB2 (17q17q12), WHSC1L1 (**8**)  Supplementary Data 8
Genes (75): NAIP, GAPT, SREK1IP1, RGS7BP, ZNF366, CWC27, SLC38A9, ELOVL7, UTP15, SHISAL2B, SMN1, GTF2H2C, NLN, KGD4, TMEM174, TMEM171, CDK7, KIF2A, BTF3, MAST4, ZSWIM6, TNPO1, PIK3R1, CARTPT, MAP3K1, PPWD1, IL6ST, DDX4, SLC30A5, ANKRD55, NDUFAF2, SREK1, RNF180, SETD9, HTR1A, ACTBL2, TRAPPC13, MRPS27, CCNB1, ANKRA2, SMIM15, IPO11, CD180, SGTB, DIMT1, PDE4D, RAD17, CENPK, MIER3, SERF1A, MARVELD2, RAB3C, PTCD2, MAP1B, ERCC8, MCCC2, FOXD1, FCHO2, GPBP1, LRRC70, ADAMTS6, SERF1B, TAF9, GTF2H2C_2, DEPDC1B, BDP1, GTF2H2, PLK2, CCDC125, SMN2, ERBIN, TRIM23, CENPH, OCLN, IL31RA

Column: 41467_2021_22478_MOESM11_ESM.xlsx-Del_HM-Unnamed_10
Caption: by DNA copy-number alterations at focal level were the amplifications of ERBB2 (17q17q12), WHSC1L1 (**8**)  Supplementary Data 8
Genes (73): FOXL1, CBFA2T3, VPS9D1, GSE1, CLMB, ANKRD11, CYBA, PIEZO1, JPH3, KLHDC4, TUBB3, MTHFSD, EMC8, FANCA, ATP2C2, BANP, GALNS, TAF1C, TCF25, RPL13, SLC7A5, PABPN1L, ZC3H18, ZNF778, CPNE7, SNAI3, SPIRE2, MAP1LC3B, GINS2, SPG7, ZFPM1, IL17C, IRF8, ADAD2, ACSF3, SPATA2L, CDK10, KLHL36, CDT1, C16orf95, RNF166, DNAAF1, SPATA33, DRC4, CHMP1A, CA5A, MVD, FBXO31, COTL1, COX4I1, CRISPLD2, WFDC1, MC1R, ZDHHC7, CIBAR2, KCNG4, DPEP1, APRT, ZCCHC14, ZNF469, TRAPPC2L, FOXC2, PRDM7, USP10, ZNF276, DEF8, DBNDD1, CTU2, SLC22A31, KIAA0513, MEAK7, FOXF1, CDH15

Column: 41467_2021_22478_MOESM11_ESM.xlsx-Del_HM-Unnamed_16
Caption: by DNA copy-number alterations at focal level were the amplifications of ERBB2 (17q17q12), WHSC1L1 (**8**)  Supplementary Data 8
Genes (73): MTRF1L, MPC1, C6orf120, MRPL18, IGF2R, DACT2, C6orf118, PDCD2, SOD2, MAP3K4, SERAC1, PSMB1, TFB1M, EZR, KIF25, PRKN, CNKSR3, TULP4, LPA, OPRM1, FNDC1, TTLL2, TMEM242, GTF2H5, FBXO5, WDR27, NOX3, FAM120B, QKI, SLC22A3, SLC22A2, ARID1B, GPR31, PDE10A, PLG, TBXT, PHF10, RSPH3, CCR6, SCAF8, TAGAP, FRMD1, IPCEF1, THBS2, SMOC2, UNC93A, ZDHHC14, TCP1, MAS1, WTAP, SYTL3, PACRG, TMEM181, SFT2D1, ACAT2, ERMARD, CLDN20, TIAM2, RNASET2, RGS17, AGPAT4, PRR18, AFDN, DLL1, TBP, DYNLT1, SLC22A1, RPS6KA2, DYNLT2, PNLDC1, SYNJ2, CEP43, SNX9

Column: 41467_2021_22478_MOESM11_ESM.xlsx-Del_HM-Unnamed_18
Caption: by DNA copy-number alterations at focal level were the amplifications of ERBB2 (17q17q12), WHSC1L1 (**8**)  Supplementary Data 8
Genes (126): SNED1, KIF1A, UGT1A6, MAB21L4, ILKAP, NEU4, PASK, ESPNL, ECEL1, GAL3ST2, NGEF, PDE6D, PDCD1, PRLH, GPR35, HJURP, PER2, HDLBP, ASB18, SPATA3, PSMD1, OR6B3, NMUR1, COPS7B, B3GNT7, ANO7, DGKD, GPR55, INPP5D, USP40, PPP1R7, SNORC, SLC19A3, MLPH, AQP12A, UGT1A10, OR6B2, D2HGDH, BOK, SAG, ACKR3, LRRFIP1, DTYMK, RAMP1, GBX2, TRPM8, TRIP12, FARP2, TIGD1, AGXT, PRSS56, ALPP, KLHL30, UBE2F, GPC1, DUSP28, UGT1A4, ALPI, SH3BP4, DIS3L2, AQP12B, SLC16A14, RNPEPL1, UGT1A9, CAPN10, SP110, TM4SF20, UGT1A1, ARMC9, CAB39, PTMA, UGT1A7, TEX44, IFT54, COPS8, UGT1A5, PID1, COPS9, ATG16L1, ATG4B, RAB17, ARL4C, HTR2B, HDAC4, ITM2C, COL4A3, COL6A3, EFHD1, KCNJ13, CCL20, ANKMY1, MFF, UGT1A3, GIGYF2, MTERF4, NPPC, THAP4, ING5, SPP2, ALPG, DAW1, SCLY, UGT1A8, CHRNG, NDUFA10, DRC11, OTOS, AGFG1, SPHKAP, C2orf72, EIF4E2, SP140L, HES6, AGAP1, ASB1, SP140, NUCLEOLIN, SP100, DNER, FBXO36, RBM44, STK25, TWIST2, CHRND, NEU2, PRR21

Column: 41467_2021_22478_MOESM11_ESM.xlsx-Del_HM-Unnamed_19
Caption: by DNA copy-number alterations at focal level were the amplifications of ERBB2 (17q17q12), WHSC1L1 (**8**)  Supplementary Data 8
Genes (145): NANOS1, ZDHHC6, SPMIP5, PDZD8, DPYSL4, MKI67, INPP5F, LHPP, BAG3, PAOX, PDCD4, PPP2R2D, DHX32, WDR11, STK32C, ABLIM1, HSPA12A, INSYN2A, NKX1-2, JAKMIP3, TDRD1, CLRN3, PLPP4, FAM24B, MCMBP, CFAP46, VAX1, DUSP5, PLEKHS1, FAM53B, ACSL5, ADAM12, SPRN, RGS10, CCDC172, BCCIP, FUOM, NRAP, PNLIPRP3, CUZD1, GRK5, CACUL1, ADGRA1, GLRX3, ACADSB, FGFR2, C10orf90, NKX6-2, OAT, SMNDC1, SHOC2, GPR26, CTBP2, ENO4, FRG2B, HMX2, PLEKHA1, EMX2, PTPRE, ATRNL1, PNLIPRP1, NHLRC2, PNLIPRP2, ECHS1, ARMS2, VENTX, BNIP3, KCNK18, DMBT1, ATE1, ADAM8, ADRB1, PSTK, IKZF5, KNDC1, TIAL1, INPP5A, FAM204A, EDRF1, PRDX3, MTG1, FOXI2, SHTN1, DENND10, DOCK1, VWA2, SLC18A2, CASP7, CHST15, MMP21, NSMCE4A, SYCE1, SEC23IP, EEF1AKMT2, SFXN4, ABRAXAS2, CPXM2, PRAP1, AFAP1L2, MGMT, LRRC27, FAM24A, PWWP2B, SMC3, DCLRE1A, PNLIP, TACC2, TRUB1, HTRA1, TEX36, RAB11FIP2, BUB3, HMX3, CYP2E1, TCF7L2, C10orf88, GFRA1, EIF3A, UROS, C10orf120, PRLHR, EBF3, XPNPEP1, HABP2, TECTB, ZRANB1, TUBGCP2, GPAM, ADD3, DUX4, MXI1, UTF1, ADRA2A, NPS, ZNF511, CCDC186, BBIP1, CALY, BTBD16, TCERG1L, RBM20, FANK1, VTI1A, SORCS1, FHIP2A

Column: 41467_2021_22478_MOESM11_ESM.xlsx-Del_HM-Unnamed_20
Caption: by DNA copy-number alterations at focal level were the amplifications of ERBB2 (17q17q12), WHSC1L1 (**8**)  Supplementary Data 8
Genes (46): DEFA3, DEFB109B, DEFA6, FAM90A8, ERICH1, KBTBD11, ARHGEF10, DEFA4, MYOM2, DEFB104A, DEFB105B, FAM90A14, XKR5, FAM90A19, FAM90A7, DEFB107B, ZNF596, FAM90A18, DEFB106B, ANGPT2, DEFA1, FAM90A10, CSMD1, AGPAT5, OR4F21, DLGAP2, SPAG11B, PRAG1, DEFB107A, DEFB4B, MCPH1, DEFB103A, DEFB104B, DEFB103B, DEFA1B, DEFA5, DEFB105A, DEFB4A, FBXO25, CLN8, DEFB106A, ZNF705G, FAM90A9, TDRP, SPAG11A, DEFB1

Column: 41467_2021_22478_MOESM11_ESM.xlsx-Del_HM-Unnamed_24
Caption: by DNA copy-number alterations at focal level were the amplifications of ERBB2 (17q17q12), WHSC1L1 (**8**)  Supplementary Data 8
Genes (200): ZEB2, NXPH2, MYO3B, LYPD6, PHOSPHO2, WDR33, XIRP2, MMADHC, GCG, POTEF, SCN1A, POLR2D, TMEM163, TANK, LYPD1, RND3, FAM168B, GRB14, UBXN4, LY75, LY75-CD302, FOXD4L1, C1QL2, STK39, ZRANB3, TLK1, DYNC1I2, DHRS9, CCDC74A, SFT2D3, EN1, ANKRD30BL, C2orf76, QTMAN, ERMN, GALNT3, ITGB6, ARL6IP6, MBD5, PLA2R1, DDX18, MAP3K20, TUBA3D, RPRM, G6PC2, MAP3K19, STAM2, CFAP221, NR4A2, GORASP2, COBLL1, CDCA7, SSB, ACVR2A, PTPN18, RAPGEF4, DLX1, VMA22, LRP1B, CFC1B, DAPL1, CERS6, RAB3GAP1, PHOSPHO2-KLHL23, ARL5A, MYO7B, RALB, CYTIP, NEB, CYP27C1, IFIH1, SP3, SCTR, CLASP1, DPP4, MZT2A, ERCC3, RBM43, PDK1, GAD1, NOSTRIN, CACNB4, MCM6, BBS5, NIFK, ACMSD, ACTR3, PLEKHB2, AMER3, METAP1D, TNFAIP6, CD302, DCAF17, ITGA6, KYNU, PRPF40A, THSD7B, NCKAP5, WDSUB1, SPC25, LYPD6B, DBI, UBR3, IMP4, RBMS1, INSIG2, SP5, TSN, FIGN, KCNJ3, KCNH7, EPC2, TANC1, PPIG, GPR17, PTPN4, TFCP2L1, CNTNAP5, ARHGAP15, UPP2, INHBB, SCN2A, CCDC93, CCDC74B, KLHL41, MARCHF7, SCN9A, SAP130, R3HDM1, TMEM37, DPP10, GALNT5, B3GALT1, SLC25A12, TBR1, DLX2, PKP4, HNMT, GPD2, METTL8, RAB6C, SCN3A, CXCR4, CFAP210, CCDC148, TTC21B, LCT, POTEE, CCNT2, SLC35F5, TMEM185B, CYBRD1, BAZ2B, MGAT5, GYPC, RAB6D, FASTKD1, ACVR1, IWS1, PROC, SPOPL, PSMD14, ORC4, NMI, DARS1, SCN7A, RIF1, TMEM177, LIMS2, BIN1, SMPD4, MARCO, CFC1, EPB41L5, HAT1, STEAP3, UGGT1, AMMECR1L, FAP, HS6ST1, GALNT13, MAP3K2, METTL5, ABCB11, ACVR1C, KLHL23, GPR148, LRP2, MZT2B, TUBA3E, RABL2A, GLI2, GPR39, KIF5C, FMNL2, GCA, ARHGEF4, SLC38A11, SLC4A10, CSRNP3

Column: 41467_2021_22478_MOESM11_ESM.xlsx-Del_HM-Unnamed_26
Caption: by DNA copy-number alterations at focal level were the amplifications of ERBB2 (17q17q12), WHSC1L1 (**8**)  Supplementary Data 8
Genes (59): CAMK1, FANCD2, BRPF1, GHRL, CNTN6, TTLL3, SUMF1, ARL8B, THUMPD3, FANCD2OS, MTMR14, LHFPL4, VHL, SETD5, TATDN2, TAMM41, ITPR1, PPARG, IL17RE, SYN2, HRH1, CRBN, SRGAP3, SLC6A1, GRM7, PRRT3, CPNE9, LRRN1, TADA3, CHL1, SSUH2, ARPC4, CRELD1, RAD18, OXTR, TRNT1, ATG7, CNTN4, SETMAR, EMC3, SLC6A11, CIDEC, OGG1, ARPC4-TTLL3, JAGN1, RPUSD3, CAV3, TSEN2, VGLL4, BHLHE40, IL5RA, EDEM1, TIMP4, IL17RC, BRK1, SEC13, IRAK2, ATP2B2, LMCD1

Column: 41467_2021_22478_MOESM11_ESM.xlsx-Del_HM-Unnamed_27
Caption: by DNA copy-number alterations at focal level were the amplifications of ERBB2 (17q17q12), WHSC1L1 (**8**)  Supplementary Data 8
Genes (105): ANKRD37, IRF2, TRAPPC11, CENPU, NAF1, HELT, PALLD, FAT1, NPY5R, RAPGEF2, C4orf46, ENPP6, GALNTL6, NEK1, SPOCK3, NPY1R, GRIA2, MFAP3L, DDX60L, KLHL2, ANXA10, CASP3, MSMO1, LRP2BP, GLRB, KLKB1, CFAP96, MTNR1A, AADAT, SPATA4, PDGFC, TLR3, FAM149A, F11, SNX25, GPM6A, MARCHF1, DDX60, ACSL1, NPY2R, PPID, HMGB2, GK3, RBM46, CEP44, CLDN22, CCDC110, SH3RF1, PRIMPOL, SPMIP2, GALNT7, TKTL2, SAP30, CPE, HAND2, TRIML1, HPF1, SCRG1, GLRA3, CLDN24, FRG2, HPGD, SORBS2, DCTD, STOX2, TRIM61, CTSO, TDO2, TRIM60, CFAP97, DUX4, NEIL3, ZFP42, TRIML2, CDKN2AIP, ETFDH, CYP4V2, UFSP2, TMA16, GASK1B, PDLIM3, FRG1, SPCS3, FSTL5, ADAM29, AGA, ASB5, WDR17, FNIP2, WWC2, SLC25A4, GUCY1B1, TLL1, GUCY1A1, TMEM144, CLCN3, VEGFC, RWDD4, ASIC5, CBR4, TMEM192, RXFP1, MAP9, ING2, FBXO8

Column: 41467_2021_22478_MOESM11_ESM.xlsx-Del_HM-Unnamed_28
Caption: by DNA copy-number alterations at focal level were the amplifications of ERBB2 (17q17q12), WHSC1L1 (**8**)  Supplementary Data 8
Genes (123): ADH7, TNIP3, EGF, JADE1, UGT8, COL25A1, TACR3, DDIT4L, OSTC, ABHD18, STPG2, BANK1, MTTP, SMIM43, SLC25A31, PRDM5, EXOSC9, MCUB, ARLN, IL21, EMCN, CASP6, FAM241A, ETNPPL, PLK4, RPL34, MANBA, BBS7, SLC9B2, TBCK, SLC9B1, LARP1B, AFG2A, TET2, ANXA5, TRMT10A, TSPAN5, PDHA2, SCLT1, CCNA2, BBS12, ADH1B, ARSJ, PCDH10, TRPC3, PITX2, TIFA, INTU, LARP7, DAPP1, METAP1, ADH5, LRIT3, LEF1, CYP2U1, SLC39A8, SYNPO2, TRAM1L1, ANKRD50, NDST4, CXXC4, PRSS12, PGRMC2, UBE2D3, ADH1A, RAP1GDS1, NEUROG2, HADH, C4orf17, LAMTOR3, SEC24B, DKK2, HSPA4L, PAPSS1, NFKB1, PABPC4L, MFSD8, ZGRF1, NDNF, ARHGEF38, PPP3CA, METTL14, MAD2L1, PLA2G12A, ADH1C, ADH4, QRFPR, CFI, CISD2, INTS12, ENPEP, FABP2, BDH2, RRH, NDST3, PDE5A, AIMP1, AP1AR, CENPE, FAT4, ANK2, USP53, H2AZ1, GSTCD, ADH6, ELOVL6, SEC24D, ALPK1, BLTP1, ADAD1, IL2, CAMK2D, DNAJB14, SPRY1, NUDT6, FGF2, EIF4E, C4orf33, MYOZ2, GAR1, SGMS2, NPNT, PPA2

Column: 41467_2021_22478_MOESM11_ESM.xlsx-Del_HM-Unnamed_29
Caption: by DNA copy-number alterations at focal level were the amplifications of ERBB2 (17q17q12), WHSC1L1 (**8**)  Supplementary Data 8
Genes (25): RBM33, UBE3C, XRCC2, EN2, GALNTL5, LMBR1, PTPRN2, ESYT2, NCAPG2, MNX1, RNF32, PRKAG2, HTR5A, DYNC2I1, KMT2C, GALNT11, PAXIP1, INSIG1, DNAJB6, CNPY1, ACTR3B, SHH, DPP6, NOM1, VIPR2
